Paper: PMC11077033
Source: Rummagene, which extracts columns of genes from supplementary tables. Genes are given as human symbols even where the study used another organism, and not in the table's order.

Column: mmc1.docx-0-Gene_symbol
Genes (9): FABP4, ID2, NONO, PCNA, CDK2, CCND1, FAS, TBP, E2F5
